Paper: PMC6665952
Gene lists read by software from the paper's tables and supplementary files (Rummagene). Names were converted to human gene symbols, whatever the organism studied; row order is not kept.

Column: Data_Sheet_1.docx-0-Target_gene
Caption: Connect Real-Time PCR Detection System (Bio-rad, Hercules, CA). The primers used are described in **Supplementary Table 1**  Click here for additional data file
Genes (19): EZH2 GAPDH IFNA1 IL13 IL15 IL4 IL6 IL7 PCNA TLR1 TLR10 TLR2 TLR3 TLR4 TLR5 TLR6 TLR7 TLR8 TLR9
